Paper: PMC5127598
Source: Rummagene, which extracts columns of genes from supplementary tables. Genes are given as human symbols even where the study used another organism, and not in the table's order.

Column: ppat.1006026.s005.docx-0-Upregulated
Caption: our cultured TCM model [20] and the model used by Iglesias-Ussel et al. [9] (**S2 Table**)  Genes overlapping between in vitro models of HIV-1 latency.This table demonstrates genes which overlap in significance and direction between the TCM model [20] presented in the current study and the model of Iglesias-Ussel et al. [9]. Asterisks indicate involvement with p53 signaling.(DOCX)  Click here for additional data file
Genes (15): ABHD4, AEN, ALDH4A1, APOBEC3H, ASTN2, ATF7IP2, AZIN2, BAX, C11orf24, CACNB3, CD70, CELSR2, CHLSN, CKLF, TIGAR

Column: ppat.1006026.s005.docx-0-Upregulated_1
Genes (12): DNAJC1, FOXP4, GAMT, GBP2, GNA15, GSS, GSTM3, GZMA, IDNK, IFI44, IFIT2, IL18RAP

Column: ppat.1006026.s005.docx-0-Upregulated_2
Genes (13): MAN2A2, MICAL1, MPZL1, MSRB2, NBPF14, NR1H3, NRBP2, PCBP4, PDE7B, PHLDA3, PHPT1, PMEPA1, RAB15

Column: ppat.1006026.s005.docx-0-Upregulated_3
Genes (15): RGL1, RNFT1, RPL39L, RTN4RL1, SAMD4A, SIDT2, SLC22A23, SMIM3, SNTA1, SPATA18, SYTL3, TM7SF3, TRIAP1, TRIB1, VWCE

Column: ppat.1006026.s005.docx-0-Downregulated
Genes (15): ATF4, BOP1, C1QBP, C2CD2L, GNL3, HDGFL3, HNRNPDL, HSP90AB1, IFRD2, ING5, KLF2, MEPCE, METTL1, MIDN, MYC

Column: ppat.1006026.s005.docx-0-Downregulated_1
Genes (17): NAA15, NOL6, NOP16, PDIA5, PIGW, POGLUT1, POLR1F, PTMA, RORC, RSL1D1, SFPQ, STT3A, TRIB2, TSR1, UBE2S, USP46, ZNF335
